Paper: PMC6662530
Source: Rummagene, which extracts columns of genes from supplementary tables. Genes are given as human symbols even where the study used another organism, and not in the table's order.

Column: dmso-12-1249.nxml--Gene
Caption: on the Top10 with the highest degree of down-HGMMGs and up-HGMMGs are included in **Table 2**  Top10 of down-HGMMGs and up-HGMMGs detailsPvalueGNGT2CREB1EIF4BRPL29RPL14CDK6RPL11RPS15MT-CYBGOLGA2AURKACCNA2BUB1MAD2L1NDC80CDC20CCNB2CCNB1CDK1CENPA
Genes (7): CCNA2, CCNB1, CDK1, CDK6, CREB1, GAPDH, RPL11

Column: dmso-12-1249.nxml--Gene_id
Genes (19): AURKA, BUB1, CCNA2, CCNB1, CCNB2, CDC20, CDK1, CDK6, CENPA, CREB1, EIF4B, GNGT2, GOLGA2, MAD2L1, NDC80, RPL11, RPL14, RPL29, RPS15

Column: dmso-12-1249.nxml--Gene_name
Genes (20): AURKA, BUB1, CCNA2, CCNB1, CCNB2, CDC20, CDK1, CDK6, CENPA, CREB1, EIF4B, GNGT2, GOLGA2, MAD2L1, MT-CYB, NDC80, RPL11, RPL14, RPL29, RPS15
